Paper: PMC2516196
Source: Rummagene, which extracts columns of genes from supplementary tables. Genes are given as human symbols even where the study used another organism, and not in the table's order.

Column: 401_2008_Article_387.nxml--Antigen_specificity
Caption: After deparaffination, tissue sections were heated in **1**  Primary antibodies utilized for immunochemistry and Western blot analysisAQP1AQP4Aβ1-40, Aβ1-42, Aβ1-43GFAPCD68Factor VIII-related antigenNSEbeta-ActinXpress
Genes (5): CD68, GFAP, AQP1, AQP4, ENO2
